Paper: PMC13708215
Source: Rummagene, which extracts columns of genes from supplementary tables. Genes are given as human symbols even where the study used another organism, and not in the table's order.

Column: v1.xml-Table_6-Gene
Genes (10): CCL2, EGFR, IL10, IL1B, IL4, INS, PPARG, PTGS2, STAT1, TNF
